Paper: PMC9606593
Source: Rummagene, which extracts columns of genes from supplementary tables. Genes are given as human symbols even where the study used another organism, and not in the table's order.

Column: Table2.XLSX-Sheet1-Unnamed_1
Caption: Click here for additional data file
Genes (1300): AADAT AATF ABCC1 ABCE1 ABCF1 ACAA2 ACACA ACD ACKR5 ACOT7 ACTL6A ACYP1 ADAM11 ADAR ADAT2 ADD2 ADISSP ADORA2B ADSL AFG3L2 AGK AGO2 AGPS AGTPBP1 AHSA1 AKAP3 AKAP8 AKAP8L AKR1B1 ALYREF ANAPC1 ANAPC7 ANKLE1 ANKRD13B ANKRD23 ANKRD7 ANKS6 ANLN ANP32E AP1S1 AP4M1 APBA2 API5 APLF APOBEC3D AQP9 ARG2 ARHGAP11A ARHGAP19 ARHGEF39 ARHGEF4 ARL5B ARL6IP6 ARL9 ARMC1 ARMC8 ART3 AS3MT ASAP1 ASF1B ASNS ASPM ASXL1 ATAD2 ATAD5 ATF7IP ATL2 ATP11C ATP13A3 ATP5F1C ATP6V0A2 ATP6V1C2 AUNIP AURKA AURKB AXIN1 B3GALNT1 B3GNT4 B3GNT5 B4GALNT1 B4GALT2 BAG2 BAIAP2L1 BAP1 BCAT1 BCL11A BCL2L11 BEND3 BID BIRC5 BLM BMAL2 BMP5 BORA BPNT2 BRD9 BRINP2 BRIP1 BRIX1 BRMS1L BTG3 BUB1 BUB1B BUD13 BYSL C17orf75 C18orf54 C1QBP C21orf58 C5orf34 CABYR CACYBP CAD CALCA CARS1 CARS2 CASP8AP2 CBS CBX3 CCDC124 CCDC138 CCDC18 CCDC34 CCDC43 CCDC59 CCDC77 CCDC82 CCDC86 CCDC88A CCDC93 CCHCR1 CCKBR CCL13 CCL7 CCL8 CCNA2 CCNB1 CCNB2 CCNC CCNE1 CCNE2 CCNF CCT3 CCT4 CCT5 CCT7 CCT8 CDC123 CDC20 CDC25A CDC25B CDC25C CDC37 CDC45 CDC6 CDC7 CDCA2 CDCA3 CDCA4 CDCA5 CDCA7 CDCA7L CDCA8 CDCP1 CDH3 CDK12 CDK2 CDK2AP1 CDK3 CDK4 CDK5R1 CDK5RAP1 CDK8 CDKAL1 CDKN2A CDKN2D CDKN3 CDT1 CDYL CEACAM20 CEBPB CEBPE CEBPZ CELF4 CENPA CENPE CENPF CENPH CENPI CENPK CENPL CENPM CENPN CENPO CENPQ CENPU CENPV CENPW CEP128 CEP152 CEP162 CEP192 CEP55 CEP57 CEP57L1 CEP72 CEP76 CEP85 CFAP20 CFDP1 CGAS CHAC2 CHAF1A CHAF1B CHCHD3 CHD1L CHEK1 CHEK2 CHML CHORDC1 CHRNA5 CHTF18 CHTOP CHUK CIART CIBAR1 CIP2A CIT CKAP2 CKAP2L CKAP5 CKS1B CKS2 CLCN4 CLEC4D CLEC4E CLIP2 CLK2 CLP1 CLSPN CMAS CMC2 CMSS1 CNIH4 CNKSR3 CNOT10 CNOT9 CNTROB COA7 COLGALT1 COMMD2 COPS3 COPS7B COQ3 CORO1C COTL1 COX10 CPAP CPOX CPSF3 CSE1L CSRP2 CSTF2 CSTF3 CTPS1 CTRL CUEDC2 CUL2 CXCL1 CXCL5 CXCL8 CXXC1 CYB5R4 DAND5 DARS1 DBF4 DBF4B DBN1 DCAF13 DCTPP1 DCUN1D5 DDC DDHD2 DDIAS DDX10 DDX11 DDX18 DDX27 DDX39A DDX47 DDX55 DENR DEPDC1 DEPDC1B DEPDC4 DEPDC7 DERA DESI2 DEUP1 DHTKD1 DHX16 DHX33 DHX36 DHX9 DIAPH3 DKC1 DLGAP1 DLGAP5 DLL3 DMRT1 DNA2 DNAH14 DNAJC2 DNM1L DNMT1 DNMT3B DONSON DOT1L DPF1 DPH2 DPH7 DPM1 DPY30 DSC2 DSC3 DSCC1 DSN1 DTD1 DTL DUS3L DUS4L DUSP12 DVL2 DVL3 DYM DZIP1 E2F1 E2F2 E2F3 E2F5 E2F6 E2F7 E2F8 EBNA1BP2 ECEL1 ECT2 EEF1E1 EHMT2 EIF2B3 EIF2S1 EIF2S2 EIF3M EIF4EBP1 EIF4G1 EIF5B EIPR1 ELAVL1 ELAVL2 EMD EMG1 ENHO ENTREP3 EPCAM ERAL1 ERCC3 ERCC6L ERI3 ESCO2 ESPL1 ESYT3 EWSR1 EXD1 EXO1 EXOG EXOSC2 EXOSC3 EXOSC7 EXOSC8 EYA3 EZH2 FAAP24 FABP5 FADS1 FAF1 FAM124A FAM171A1 FAM184A FAM216A FAM24B FAM90A1 FANCA FANCB FANCE FANCG FANCI FANCL FAR1 FARSB FASTKD1 FAXC FBL FBXO11 FBXO41 FBXO5 FDPS FEN1 FERRY3 FGD1 FGF11 FIGNL1 FIP1L1 FIRRM FLAD1 FMNL2 FMR1 FNBP4 FNTA FOXM1 FSCN1 FSD1 FSD1L FTSJ1 FUNDC2 FUS G2E3 GABPB2 GAL GAPDH GART GAS2L3 GCFC2 GDI2 GFOD1 GGH GINS1 GINS2 GINS3 GINS4 GIT1 GJC1 GK3 GLMN GLRX3 GMNN GMPS GNAT2 GNB3 GNB4 GOLT1B GPHRA GPN1 GPR158 GPR180 GPR19 GPR63 GPRIN1 GPSM2 GPT2 GSPT1 GSTP1 GTF2H4 GTF2IRD1 GTF3C2 GTF3C3 GTPBP4 GTSE1 H1-1 H2AZ1 HACD1 HASPIN HAUS1 HAUS2 HAUS5 HAUS6 HAUS7 HAUS8 HCFC1 HDAC2 HDAC8 HDGF HELLS HENMT1 HINFP HIRA HK3 HMBS HMCES HMGA1 HMGB2 HMGB3 HMGN4 HMMR HNRNPA2B1 HNRNPA3 HNRNPAB HNRNPD HNRNPH3 HNRNPLL HNRNPM HNRNPR HOMER3 HPDL HPRT1 HROB HSD17B12 HSF2 HSPA14 HSPA8 HSPD1 HTRA2 HYLS1 ICE1 ICOSLG IFNLR1 IFRD1 IFT25 IFT56 ILF2 ILF3 IMMT IMPA2 IMPDH1 INAVA INPP5B INSRR INTS13 INTS7 IPO9 IQCB1 IQGAP3 IRAK1 ISY1 JMJD6 JOSD1 JPT1 KARS1 KAT2A KATNA1 KCNAB3 KCNG3 KCNN1 KCNT1 KCTD13 KDM1A KDM1B KDM2B KDM4D KHDC1 KHDC4 KHDRBS1 KHSRP KIAA1586 KIF11 KIF14 KIF15 KIF18A KIF1A KIF20A KIF20B KIF23 KIF2C KIF3C KIF4A KIF4B KIFC1 KLHDC3 KLHDC4 KLHL23 KLHL7 KNL1 KNTC1 KPNA2 KPNA4 KRT5 KRT6A KRT6B KRT6C KXD1 LAPTM4B LBR LCLAT1 LCOR LDHB LEMD1 LENEP LIG1 LIN54 LIN9 LLGL1 LMNB2 LONP1 LOXL3 LPAR2 LPCAT1 LRP12 LRP8 LRPPRC LRR1 LRRC23 LRRC40 LRRC42 LRRCC1 LSG1 LSM2 LSM4 LSM6 LTBR LTV1 LYAR LYRM4 MAD2L1 MAD2L2 MALT1 MAP3K7 MAP4K4 MAPK7 MAPKAPK5 MARCO MARK3 MASTL MCCC1 MCEMP1 MCM10 MCM2 MCM3 MCM4 MCM5 MCM6 MCM7 MCM8 MDC1 MDN1 ME2 MED12 MED18 MED30 MELK METAP1 METTL2A METTL4 METTL5 MEX3A MEX3B MEX3C MFN1 MGAT4B MICALL1 MIMS1 MIS18A MKI67 MLF1 MLF2 MLLT10 MMACHC MMP1 MMP12 MMS22L MND1 MOSMO MPHOSPH9 MRGBP MRPL11 MRPL15 MRPL19 MRPL3 MRPL37 MRPL39 MRPL4 MRPL47 MRPL51 MRPL9 MRTO4 MSANTD3 MSH2 MSH6 MSL1 MTBP MTCH2 MTCP1 MTERF3 MTFR1 MTFR2 MTHFD1L MTHFD2 MTMR2 MTMR8 MTO1 MTRF1L MUTYH MYBL1 MYBL2 MYC MYH10 MYO10 MYO19 NAA11 NAA25 NABP2 NAE1 NANP NARF NASP NAT10 NCAPD2 NCAPD3 NCAPG2 NCAPH NCAPH2 NDC1 NDC80 NDUFA9 NDUFAF4 NEIL3 NEK2 NELFE NEU3 NFATC3 NFE2L3 NFIL3 NIFK NLE1 NMB NMT2 NMU NOL11 NOL7 NOLC1 NOM1 NONO NOP56 NPM3 NR2C2 NRDC NRF1 NRM NSD2 NSUN2 NSUN5 NT5C2 NT5C3B NT5DC2 NUDC NUDCD1 NUDT1 NUDT5 NUF2 NUFIP1 NUP107 NUP153 NUP155 NUP160 NUP188 NUP205 NUP210 NUP37 NUP43 NUP58 NUP85 NUP88 NUP93 NUP98 NUSAP1 OCA2 ODC1 OIP5 ONECUT2 OPA1 OR9I1 ORC1 ORC3 ORC6 PABIR3 PACC1 PAFAH1B1 PAICS PAK1IP1 PALB2 PANK1 PAQR3 PAQR4 PARL PARP1 PARPBP PAXIP1 PBK PCDH8 PCGF6 PCLAF PCMT1 PCNA PDCD10 PDCD11 PDCD5 PDE7A PDIA6 PDK1 PDSS1 PELP1 PES1 PEX5 PFDN2 PFDN4 PFKP PFN2 PGAM1 PHB2 PHF19 PHGDH PIAS2 PIF1 PIGU PIGW PIMREG PITPNM2 PITRM1 PKMYT1 PKN1 PLA2G7 PLAAT1 PLCH1 PLEKHG1 PLEKHG2 PLK1 PLK4 PM20D2 PNN PNO1 PNPT1 POC1A POGLUT2 POGLUT3 POLA2 POLB POLD1 POLD2 POLD3 POLE POLE2 POLG POLQ POLR1A POLR1B POLR2D POLR2E POLR2H POLR3G POP1 POT1 PPFIA4 PPIH PPM1E PPM1G PPP1CC PPP1R14C PPP1R21 PPP2R5D PPP5C PRC1 PRELID3A PRELID3B PRIM1 PRIM2 PRKD3 PRKDC PRMT1 PRP4K PRPF19 PRPF3 PRPF38A PRPF8 PRPS1L1 PRPS2 PRPSAP2 PRRC2A PRTFDC1 PSAT1 PSIP1 PSMB2 PSMB6 PSMC3 PSMD11 PSMD13 PSMD14 PSMD2 PSMD3 PSME4 PSMG1 PSMG2 PSRC1 PTBP1 PTCD3 PTPMT1 PTPN2 PTTG1 PTTG2 PTX3 PUM3 PUS7 PVR PWP1 PXMP2 PYROXD1 QSER1 QSOX2 R3HDM1 RAB9B RACGAP1 RAD18 RAD51 RAD51AP1 RAD51D RAD52 RAD54B RAD54L RALY RAN RANBP1 RANGAP1 RASGEF1B RASL10B RAX RBL1 RBM17 RBM28 RBM38 RBM8A RDM1 RDX RECQL REEP2 RELT REPS1 RFC2 RFC3 RFC4 RFC5 RFWD3 RFXAP RHEBL1 RHNO1 RIF1 RIOK1 RIPPLY2 RLIM RMI2 RMND5A RNASEH1 RNASEH2A RNASEH2B RNF138 RNF166 RNF168 RNF8 RNGTT RNMT RPA1 RPIA RPL39L RPP30 RPP40 RPS2 RPS6KB2 RPUSD3 RRAS2 RRM1 RRM2 RRP1 RRP12 RRP1B RRP9 RSRC1 RSU1 RTKN2 RTTN RUVBL1 SAAL1 SACK1D SACS SANBR SAP130 SAP30 SAPCD2 SBK1 SCHIP1 SCML2 SCN5A SCNM1 SCO1 SDHA SEC61A2 SEH1L SENP3 SEPHS1 SEPTIN3 SERPINB5 SF3B2 SF3B3 SF3B4 SF3B6 SFPQ SFXN1 SGCB SGO1 SGO2 SGPP2 SHCBP1 SIMC1 SIN3B SINHCAF SKA1 SKA2 SKA3 SKP2 SLC16A1 SLC16A10 SLC22A16 SLC25A15 SLC25A19 SLC25A39 SLC2A6 SLC35F2 SLC35G1 SLC36A4 SLC39A14 SLC43A3 SLC6A11 SLC6A15 SLC7A1 SLC7A11 SLC7A5 SLCO4C1 SLCO5A1 SMARCA4 SMARCB1 SMC1B SMC2 SMC3 SMC4 SMC6 SMG5 SMIM8 SMNDC1 SMPD4 SMYD2 SMYD5 SNRNP40 SNRPA SNRPA1 SNRPB SNRPC SNRPD1 SNRPG SNX5 SOCS7 SOD2 SOX11 SPAG5 SPAG9 SPAST SPATS2 SPC25 SPDL1 SPIN4 SPIRE1 SPMIP9 SRD5A1 SRPK1 SRRT SRSF10 SRSF12 SRSF2 SRSF3 SRSF7 SSB SSBP1 SSH2 SSRP1 ST6GALNAC5 STAC STAG1 STAM STARD6 STIL STIP1 STK38L STMN1 STOML2 STRAP STRN STX10 SULT4A1 SUV39H1 SUV39H2 SUZ12 SYNCRIP TACC3 TADA2A TAF11 TAF1A TAF4B TAF5 TAFA3 TASOR2 TBC1D31 TBC1D7 TBPL1 TCF19 TCF3 TCHP TCOF1 TCP1 TCP11L1 TDP1 TEAD4 TEDC2 TENT4A TET1 TET3 TEX10 TEX261 TEX30 TFDP1 TFDP2 TFDP3 TFR2 TFRC TGIF2 TGS1 THAP12 THOC1 THOP1 THUMPD2 TIA1 TICRR TIGAR TIMCC TIMELESS TIMM44 TIMM8A TIPIN TK1 TKT TLCD3A TLX1 TM4SF1 TM4SF19 TMEFF1 TMEM108 TMEM123 TMEM14B TMEM237 TMEM38B TMEM39B TMEM68 TMEM97 TMPO TNF TNPO2 TOE1 TOMM34 TOMM40 TONSL TOP2A TOP3A TOPBP1 TPGS2 TPI1 TPM3 TPX2 TRA2B TRAIP TRDMT1 TREM1 TRIM59 TRIP13 TRIT1 TRMT11 TROAP TRPM2 TSR1 TTC13 TTC27 TTC4 TTI1 TTK TTL TTLL4 TUBA1A TUBA1B TUBA1C TUBA3C TUBA4A TUBB TUBB3 TUBB6 TUBB8 TUBE1 TUBG1 TUBG2 TUBGCP3 TUBGCP4 TULP3 TUT4 TXNRD1 TYK2 TYMS TYRO3 U2SURP UBA3 UBE2C UBE2E3 UBE2S UBE2T UBE2V2 UBE3D UBL4A UBQLN4 UBXN2A UCHL1 UCHL5 UCK2 UGT8 UHRF1 UNG UPF2 UPF3B UQCRH URB2 USP1 USP12 USP13 USP28 USP31 USP34 USP39 USP5 USP6NL UTP11 UTP18 UTP4 UTP6 VAC14 VARS1 VBP1 VDAC3 VPS72 VRK1 VTA1 WASF1 WBP11 WDHD1 WDR12 WDR35 WDR5 WDR53 WDR62 WDR74 WDR76 WNK1 WRAP53 XPO1 XPO5 XPOT XRCC2 XRCC3 XYLB YARS1 YBX1 YEATS2 YES1 YIF1B YWHAE YWHAQ ZC3H12C ZC3HC1 ZDHHC13 ZFP69B ZIC1 ZMYM3 ZMYND19 ZNF207 ZNF232 ZNF280C ZNF286A ZNF367 ZNF384 ZNF391 ZNF454 ZNF519 ZNF598 ZNF639 ZNF674 ZNF695 ZNF711 ZNF738 ZNF74 ZPR1 ZW10 ZWINT ZYG11A

Column: Table1.XLSX-Sheet1-Unnamed_1
Caption: Click here for additional data file
Genes (451): AARS1 AATF ABCD1 ACTB ACTR5 ADRM1 ALG3 ALYREF ANLN AP2M1 APOBEC3D ARFGAP1 ARFRP1 ARHGAP11A ARHGEF1 ARHGEF39 ARPC4 ARRB2 ASF1B ASPM ATAD2 ATAD3B ATAD5 ATP2A1 ATXN2L AUNIP AURKA AURKB B4GALT2 BAK1 BANF1 BIRC5 BLM BMS1 BOP1 BSG BUB1 BUB1B C18orf54 CCDC124 CCDC86 CCL7 CCNA2 CCNB1 CCNB2 CCNE1 CCNF CD40 CDC20 CDC25A CDC25B CDC25C CDC45 CDC6 CDC7 CDCA2 CDCA3 CDCA4 CDCA5 CDCA8 CDK2 CDK4 CDKN3 CDT1 CEACAM20 CEBPB CEBPE CENPA CENPE CENPF CENPI CENPL CENPM CENPN CENPO CENPT CENPW CEP152 CEP250 CEP55 CFAP47 CFL1 CHAF1B CHEK1 CHMP1A CHRAC1 CIAO2B CIP2A CIT CLPS CLSPN COLGALT1 CORO1C CPSF1 CSK CTNNBL1 CTPS1 CTSA CTSB CTSV DAPK1 DBNDD1 DDX39A DDX41 DENND4B DEPDC1 DEPDC1B DHTKD1 DLGAP5 DONSON DRAM1 DSCC1 DSN1 DTL DUS2 DYSF E2F1 E2F2 E2F7 E2F8 ECEL1 ECT2 EDEM2 EIF3B EIF4G1 EIF5A EIF5AL1 EIF6 ERCC6L ESCO2 EXO1 EZH2 FAAP100 FANCB FANCD2 FANCI FBXL6 FEN1 FGD1 FLNA FOXK2 FOXM1 FOXRED2 FTSJ1 G6PD GALK1 GAPDH GART GAS2L3 GINS1 GINS2 GINS4 GIT1 GMPS GNL3L GPAA1 GPR119 GPR141 GPRIN1 GPSM2 GTF3C2 GTF3C5 GTSE1 H2AX HAPLN3 HASPIN HAUS8 HCRT HDAC10 HELLS HELZ2 HMCES HMHB1 HPCA HPCAL1 HROB IL12RB1 INTS1 IPO13 IQGAP3 IRAK1 IRF3 ITPR3 JMJD4 JOSD1 KCNG1 KCNK12 KCNN4 KDM2A KIF11 KIF14 KIF15 KIF18A KIF20A KIF20B KIF23 KIF2C KIF4A KIF4B KIFC1 KLHDC3 KLHDC7B KLRG2 KNL1 KNTC1 KPNA2 KRT80 KRTAP5-9 LIG1 LMNB2 LRP8 LRR1 LY6E MAD2L1 MAF1 MAZ MCM10 MCM2 MCM4 MCM5 MCM6 MCM7 MELK MFSD12 MICALL1 MKI67 MMP1 MMP12 MND1 MRGBP MRPL12 MRPL37 MTFR2 MTG2 MVD MXD3 MYBL1 MYBL2 MYO19 MYO9B NAA11 NARF NBEAL2 NCAPG2 NCAPH NDC80 NEIL3 NEK2 NELFCD NFKB2 NKIRAS2 NPEPL1 NPLOC4 NRDC NRM NSMF NSUN2 NSUN5 NT5DC2 NUDT1 NUF2 NUP85 NUSAP1 OAS3 OIP5 OR10V1 OR2B6 OR8B8 ORAI1 ORC1 ORC6 PAQR4 PARPBP PBK PCDHB1 PCIF1 PCLAF PDAP1 PDIA6 PDXP PEDS1 PES1 PFN1 PGS1 PHF19 PIF1 PIM1 PIMREG PKMYT1 PLCG1 PLEC PLK4 PLXNA3 POC1A POLA2 POLE POLG POLQ POLR1A POLR2D PPM1G PPP2R5D PPP5C PRC1 PRELID3B PRIM2 PRKAR1B PRMT1 PRRC2A PSMA7 PSMB2 PSMC4 PSMD11 PSMD2 PSMG3 PSRC1 PTDSS1 PTPN6 PTTG1 PTTG2 PUF60 PVR RAB29 RAB5IF RACGAP1 RAD51 RAD51AP1 RAD54B RAD54L RAE1 RALY RANBP1 RANGAP1 RBL1 RBM15 RBM38 RCCD1 RECQL4 REEP4 RELT RENBP RFC2 RFC4 RGS19 RHBDF2 RHEBL1 RHOF RIPK2 RPL39L RPN2 RPP25 RPS6KB2 RPUSD3 RRM2 RRP1 RTF2 RTKN2 SACK1D SACK1H SAPCD2 SEC14L4 SENP3 SGO1 SGO2 SHARPIN SHCBP1 SHKBP1 SHMT2 SIRT7 SKA1 SKA3 SLC16A3 SLC17A9 SLC25A10 SLC25A19 SLC38A5 SLC52A2 SLC5A6 SLC7A5 SLX9 SMARCB1 SMC4 SMTN SNRPA SNRPA1 SNX8 SOS1 SPAG5 SPC25 SPNS1 SRM STIL STK38 STMN1 STX16 SUV39H1 SYNGR3 TACC3 TAF11 TAP1 TBL3 TCF19 TEDC2 TFAP2C TFDP3 THEM6 THOC5 TICRR TIMELESS TIPE1 TK1 TMPO TOMM40 TONSL TOP2A TPD52L2 TPX2 TRAIP TRIM47 TRIP13 TROAP TTI1 TTK TUBA1A TUBA1B TUBA1C TUBB TUBB8 TUBG1 TYMS UBE2C UBE2S UBE2T UCK2 UHRF1 UNC13D UPP1 VAC14 VAPB VARS1 WDR62 WDR76 WRAP53 XPOT XRCC2 YARS1 YWHAZ ZC3H3 ZNF367 ZNF695 ZWINT
